Paper: PMC11725101
Source: Rummagene, which extracts columns of genes from supplementary tables. Genes are given as human symbols even where the study used another organism, and not in the table's order.

Column: mmc1.pdf-2-Primer_name
Genes (9): ACTB, CASS4, CDH5, LGALS3BP, NEDD9, TRIM2, TRIM38, TRIM59, UBE2G2

Column: mmc2.xlsx-Table_S4-Table_S4_List_of_differently_expressed_proteins_by_label-free_proteomic_analysis
Genes (308): ABCC1, ABTB3, ACOT8, ADAM15, AHDC1, AKR1B1, ALCAM, ALG10B, ALG14, ANK2, ANTXR2, AP3S1, ARAP3, ARFGAP1, ARFGAP3, ARHGEF40, ARL14EP, ATP1A4, ATP1B1, ATP6V1B2, ATP6V1G1, BDP1, BET1, BICD2, BLOC1S2, BPTF, C1orf50, CAAP1, CACUL1, CAMSAP1, CAND2, CASP1, CBS, CCDC25, CD151, CD2BP2, CDC42, CDC42SE2, CDK9, CENPH, CEP55, CFAP418, CGGBP1, CHAF1A, CHAF1B, CHCHD7, CHMP5, CILP, CKS2, CLCC1, CLEC2B, CLN6, CNN3, COA3, COG2, COTL1, CPAP, DACT3, DDX55, DDX60L, DENND4C, DGKA, DHCR24, DHX30, DHX37, DIDO1, DLG4, DNAJB1, DNAJC19, DNPH1, DTD1, DTX3L, EFR3A, EHD2, EIF2AK2, EIF2B5, EIF6, ELOVL1, EPHB2, FANCA, FBXO3, FCHO2, FIRRM, FOXRED1, FPGS, GALNT7, GCKR, GET4, GLMN, GNB1, GOLM1, GPT2, GRK3, HABP4, HFE, HLA-A, HLA-B, HLA-C, HLA-E, HMGA2, HSD17B7, IFI16, IFIH1, IFIT1, IFIT1B, IFIT3, IFIT5, IFITM3, IFT140, IFT27, IGF2R, IGHMBP2, IL13RA2, INTS6, IQGAP3, IRF9, ISG15, ITGA2, ITGA3, ITGB6, ITPR3, KCNE3, KDM6A, KIF2B, KIF2C, KIF5C, KLC2, LAGE3, LAMP1, LAMTOR2, LAMTOR3, LAP3, LASP1, LGALS3, LGALS3BP, LIMD1, LOXHD1, LRATD2, LTBP2, LYN, MAIP1, MAN1A1, MAP7D1, MARK4, MBOAT2, MBOAT7, MCAM, METAP2, MPP1, MRM1, MRPL16, MRPL20, MTERF4, MTFR1L, MYD88, NAA40, NADK2, NCAPD3, NCBP3, NDUFA6, NDUFC2, NFXL1, NIPA1, NLK, NME3, NMI, NNMT, NOAZFP, NPEPL1, NSD2, NT5C, NUFIP2, NUSAP1, OAS2, OASL, OMA1, OSBPL2, OSBPL3, PAAF1, PARP14, PDLIM1, PDPN, PDS5B, PEX14, PLA2G4A, PLEKHF2, PLSCR1, PNISR, PNN, POGK, POLR2G, PPAN, PPP2R3A, PPP2R5D, PPP3CA, PRIM2, PRKAA1, PRMT9, PRXL2B, PSMD10, PTAR1, PTGES2, PTRHD1, PVR, PXDN, PXK, PYGB, RAD51C, RAI14, RASA2, RBBP9, RBCK1, RCC1L, RDH14, RELA, RPL22L1, RPP14, RPP40, RPUSD2, RRS1, RTEL1, SAMHD1, SCAMP1, SCP2, SEC61A1, SEC61B, SFR1, SH3BP1, SH3BP2, SH3GL1, SHC1, SLAIN2, SLC25A22, SLC25A31, SLC2A14, SLC2A3, SLC35C1, SLC43A3, SLC75A1, SLU7, SMAGP, SMG5, SMIM11, SMS, SNRK, SNX18, SNX27, SOD2, SOX9, SPC24, SPG11, SPINT2, SPRY4, SQOR, SQSTM1, SRSF9, STAT1, STAT5B, SWI5, TACSTD2, TAF6, TAGLN, TAOK2, TAOK3, TFB1M, THBS1, THTPA, THUMPD3, TMEM11, TMEM38B, TMEM43, TMOD2, TMUB2, TNFRSF6B, TNPO1, TRAPPC3, TRIM56, TRUB2, TTC9C, TUBGCP5, TXNDC12, UBE2C, UBE2G2, UBE2L6, UBE3A, UCK2, USP36, UXS1, VAMP4, VAV2, VEPH1, VMP1, VPS45, WDHD1, WDR76, XPC, YOD1, YWHAB, ZC3H7B, ZFAND5, ZMYM1, ZNF227, ZNF260, ZNF43, ZNF563, ZNF607, ZNF800, ZNG1C

Column: mmc3.xlsx-Table_S5-Unnamed_2
Genes (427): AARS1, ABCE1, ACAT2, ACOT7, ACP1, ACTN1, ACTR2, ADAD2, ADAMTS1, ADSL, ADSS2, AHSG, AKR1A1, AKR1B1, ALDH18A1, ALDH9A1, ANP32B, AP2A1, AP2S1, AP3B1, APRT, ARF4, ARF5, ARGLU1, ARHGDIA, ARL2, ARPC1A, ARPC1B, ARPC2, ARPC5L, ART4, ASNS, ATP6V1A, ATXN2L, BCCIP, BCLAF1, BLM, BOLA2B, BTF3L4, BUB3, BZW1, C18orf63, CACYBP, CAD, CALM3, CAPN13, CAPRIN1, CAPZA1, CAPZA2, CBR1, CBX3, CCDC102A, CCN1, CDC5L, CDK1, CEP170, CHD4, CKB, CNN2, COPA, COPB2, COPG1, COPZ1, CORO1C, CSDE1, CSE1L, CTNNA1, CTNNB1, CTNND1, CTPS1, CTPS2, CTTN, DARS1, DDX1, DDX17, DDX21, DDX39B, DDX6, DEK, DERPC, DHFR, DHX15, DIAPH1, DNAJA1, DNAJA2, DNAJB6, DNAJC7, DNTTIP2, DPM1, DPYS, DRC9, DRG1, DST, DYNC1H1, DYNC1LI1, EFHD2, EIF1AX, EIF2S2, EIF2S3, EIF3A, EIF3B, EIF3CL, EIF3D, EIF3E, EIF3F, EIF3H, EIF3I, EIF3K, EIF3L, EIF4A3, EIF4E, EIF4G1, EIF5A2, EIF5B, ELAVL1, ELOB, ELP1, ERC1, EWSR1, FARSA, FBXO22, FHL1, FHOD3, FKBP4, FLII, FLNB, FXR1, FXR2, G3BP1, G3BP2, G6PD, GARS1, GART, GMPS, GNAI3, GNB1, GSPT1, GTPBP4, H1-0, HADHB, HDAC1, HDLBP, HINT1, HMGA1, HMGCS1, HNRNPA1, HNRNPA2B1, HNRNPA3, HNRNPAB, HNRNPF, HNRNPH1, HNRNPH2, HNRNPL, HNRNPU, HP, HPRT1, HSF5, HSPA4L, IARS1, IFI16, IGF2BP1, IGF2BP3, IK, IL3, ILF2, IMP3, IPO7, IRS4, ITSN2, KHDRBS1, KHSRP, KIF1C, KIF5B, KPNA2, KPNA5, KRAS, KRT19, KRT33A, KRT36, KRT4, KRT84, LACTB, LAMB3, LAMC2, LARP1, LARS1, LCK, LGALS3BP, LIMCH1, LMO7, LRCH3, LRRC47, LRRFIP2, LSM12, LUC7L2, LVRN, LYPLA2, MAGED2, MAGOH, MAP1B, MAP2K2, MAPK1, MAPRE1, MARS1, MATR3, MAU2, MCM2, MCM3, MCM4, MCM5, MCM6, MCM7, METTL25, MOV10, MPRIP, MRPS15, MSH2, MSH6, MTDH, MTREX, MYH10, MYL6B, MYO10, MYO1B, MYO1D, MYO6, NAA15, NANS, NAP1L1, NAP1L4, NASP, NDUFB4, NDUFB5, NINJ1, NLE1, NMT1, NONO, NSF, NSUN2, NTMT1, NUMA1, OAS3, OCIAD2, OLA1, OSCP1, OXNAD1, OXR1, PABPN1, PAFAH1B2, PAFAH1B3, PAICS, PARP1, PDCD6IP, PDLIM7, PFKM, PFKP, PFN2, PGAM5, PGM3, PHKA1, PIWIL4, PKP3, PLEKHA5, PLS3, POLR1C, PPIH, PPP1CA, PPP1CC, PPP1R12A, PPP2CB, PPP2R1A, PPP2R2C, PRKDC, PRMT5, PRPF19, PRPF4, PRPS1L1, PSMC1, PSMC3, PSMC4, PSMC5, PSMC6, PSMD1, PSMD11, PSMD12, PSMD13, PSMD3, PSMD6, PSMD7, PTCHD3, PTGES3, PURA, PUS1, PYGB, QARS1, RAB11A, RACK1, RAI14, RALY, RANBP1, RANGAP1, RAP1B, RBM14, RCC2, RDX, RFC2, RFC5, RFT1, RPA2, RPL10, RPL10A, RPL13A, RPL18A, RPL21, RPL26, RPL27A, RPL3, RPL31, RPL38, RPL6, RPS16, RPS27, RPS9, RRAS2, RRBP1, RSF1, RTCB, RTRAF, RUVBL2, SAR1A, SARS1, SEC13, SEC31A, SEPTIN9, SH3GL1, SIPA1L3, SKIC2, SLC25A6, SMC2, SMC4, SMTN, SMU1, SNRNP200, SNRPD1, SNRPD2, SPATS2L, SPECC1L, SPEN, SRM, SRP14, SRP54, SRP68, SRP72, SRRM2, SRSF10, SRSF3, SRSF6, SRSF7, SRSF9, SSB, STAU1, STAU2, STK26, STRAP, STRN, SUMO3, SUPT16H, SVIL, SYNCRIP, SYNPO, SYT9, TAF15, TARDBP, TBCB, TBCD, TDP2, THRAP3, TJP2, TMEM33, TMF1, TMOD3, TOMM20, TOP1, TPM4, TPP2, TRA2B, TRIM28, TRIM38, TRIP13, TRMT1, TSLIG3B, TTC4, TTN, TUBA1B, TUBB, TUBB2A, TUBB2B, TUBB4A, TYK2, U2AF1, UBE2M, UBTF, UCHL1, UGDH, UNC45A, UPF1, USP5, VARS1, VAT1, VPS13C, VPS29, VPS4B, VTA1, WDR1, WDR64, WDR77, XPO5, XPO7, XPOT, XRCC6, XRN2, YARS1, YBX1, YWHAQ, ZBTB16, ZHX1, ZSWIM6
